Gene lists read by software from the paper's tables and supplementary files (Rummagene). Names were converted to human gene symbols, whatever the organism studied; row order is not kept.

Genes (36): PIGH, DPH3, TUG1, CRCP, DHRS11, ECE1, NEIL2, PSMD3, DIRAS2, PARD6B, MAPK15, CLU, CCDC138, SRSF2, IFRD1, ERMARD, BUB1, GRIN2D, P3H4, EMB, CLPP, PLEKHF2, KLK11, PNPLA7, TIGD6, AMZ2, SLC27A2, SNRPD2, SRI, TMEM116, SERBP1, CNOT9, MRPS17, P4HB, BRD10, DGKH
Column: pnas.2403331121.sapp.pdf-81-BICD1

Genes (34): KLHDC4, ILF3, DNPH1, ADAM17, PDZRN3, TMEM184C, SRPK1, MGST1, MRPL57, NEU3, NCDN, FBXO5, TUBGCP4, PEX39, MRPS25, ZC3H18, ARRB2, ABTB2, POLA1, PARP16, SLC35A3, CTSC, HECTD1, SLC35A4, LSM2, XPO5, FAAP100, PVR, UBE2D2, OSGEP, TMEM181, CKMT1A, ROBO1, BCOR
Column: pnas.2403331121.sapp.pdf-82-ABCA7

Genes (39): CA11, SIAE, RAB3IP, TGFB1, ARHGEF4, NMNAT1, ASPSCR1, PLCB3, ETFBKMT, METTL13, ZNF829, KANK3, DRC4, EIF4G3, HES4, YBX1, EME2, NSUN2, PLPP6, SPRY2, NDUFAF2, PDAP1, RFC5, MSL3, ZNF787, CDK18, RNF13, RIF1, PLD6, PLEKHA4, TBC1D14, UEVLD, TOR1B, POLR2E, PEX12, ADAMTS13, LRP5, VPS35L, KRTCAP3
Column: pnas.2403331121.sapp.pdf-83-PAXIP1

Genes (36): PITPNM2, RNGTT, CTBS, ALOX15, TIMM44, VEPH1, FBXO3, SLC25A30, PLEKHA3, TMEM129, RUFY1, TMTC2, CCNY, MAP7, NARS2, SENP3, KNSTRN, SRSF1, COL14A1, ZBTB25, RNASET2, SEMA3D, RCN1, SLIRP, FUCA2, ENDOD1, TPCN2, CLIC4, SRRD, SLC25A45, SGSM2, FRAS1, HNRNPDL, COMMD10, GPX1, DDX39A
Column: pnas.2403331121.sapp.pdf-84-MKRN2

Genes (38): SPECC1, TMEM192, DENND4B, RNASEH2A, SDAD1, KDELR2, ARPC1B, HASPIN, SAT1, IFNAR2, TFDP1, TANGO6, TRAF4, ITGA1, MLH3, RALGAPA2, FAM185A, VEZF1, MRPL58, ARRDC1, HNRNPF, QTRT2, PAPSS1, MMS22L, PHF6, LZTR1, RPS6KL1, TMEM97, DDIT3, ZSWIM7, TUBGCP5, TIMM10, GSS, PTBP1, DCUN1D5, ANXA4, LLPH, DYM
Column: pnas.2403331121.sapp.pdf-85-UGT2B10

Genes (38): ERP44, B4GALT5, CD81, IL13RA1, ZNF324B, IMMT, CHST3, INTS7, ACLY, CABLES2, RTN1, ARFRP1, ACP3, EIF3J, PSMD2, SHLD2, SNRPD1, SMPD2, TUBA1C, SYT7, RIPOR1, GLI4, RNF157, ZFP82, UQCC2, NMRAL1, BCL7B, SMYD4, LRPAP1, RAB10, TMEM238, BTBD19, TUBG1, SLC13A3, CHFR, NUP153, ETF1, LTBR
Column: pnas.2403331121.sapp.pdf-86-GNA13

Genes (38): CRELD1, SNAPC2, LIF, UBE2G2, TMEM39A, CHCHD5, MLYCD, NIBAN2, RABEP1, USP31, TLDC2, TNFRSF18, GK5, GJB1, CDC42BPA, EEFSEC, FBXO25, MRPL17, SLC31A1, MPP1, SDC4, ZNF276, DBF4, HACD2, JMY, OGFOD1, GPC6, RSAD1, COBL, PGRMC1, SLC39A3, SLC16A14, ANAPC16, TONSL, EXPH5, CYB5A, AGPAT5, KRR1
Column: pnas.2403331121.sapp.pdf-87-CD82

Genes (38): GRWD1, RFX5, TIMM50, ZNF331, RAB5C, LIMD1, SMAD6, AGO1, ZNF414, PI4KA, LPXN, C5orf22, ZNF43, MTFR1, ZFP41, TMEM250, EIF3C, TICRR, PFKFB3, PEX3, PCGF5, P2RX4, DLG1, DNAH1, MRPS26, CELF1, SPATA2L, FLVCR1, IER2, POP7, MRPL4, U2AF2, TMOD2, C9orf40, NCAPD3, LETM1, NUMB, PAQR6
Column: pnas.2403331121.sapp.pdf-88-WDR5

Genes (36): DSCC1, NTMT1, PLEC, TEAD4, PSMD13, ATF5, FOXRED1, FAM81A, UBAP2L, SIPA1L2, BCS1L, ME3, NLK, EPN2, SLC30A9, UBE3A, GRHL2, ARHGAP18, DROSHA, ATP2B1, PUSL1, MTPN, LSM5, WDR41, ZDHHC24, CBR1, EXOSC8, CMBL, PSMD1, VAV2, CTNNBIP1, PHF5A, CRIP2, KLHL21, PPME1, DNAJC17
Column: pnas.2403331121.sapp.pdf-89-ISG20L2

Genes (37): DOCK5, SH3PXD2B, TMEM143, NEDD4L, SCO1, SIRT2, TCTA, SETMAR, CASZ1, TFB2M, TBC1D9B, PREP, PRMT2IP, ZNF587, LSS, TRMT10A, SLC6A15, MICOS13, ASAH1, DCTD, ITGB1, ADGRA3, NIP7, TEX2, SIPA1L1, MAZ, ORC5, ID3, GZF1, CTSA, LRP12, APPL1, PIP4K2A, WDR81, SRP72, PFN1, CXCL16
Column: pnas.2403331121.sapp.pdf-90-HOMER3

Genes (37): THOP1, RAP1GAP2, NOC2L, RAC3, DHTKD1, LSG1, ELAC2, ZNF441, FLNA, POLD1, CDK10, COA3, USP36, TUBA1B, GPSM2, RIMKLB, MRPS28, LYRM1, COX18, GPR27, ALKBH3, ZNF429, WDR36, SLC25A43, POC1B, PRIMPOL, ATP13A2, DLGAP5, AIMP1, BLVRB, STXBP4, MRPS30, TOMM40L, MRPS23, SHMT2, TST, BTBD1
Column: pnas.2403331121.sapp.pdf-91-RPL26L1

Genes (39): MRPL51, RHPN1, XXYLT1, PARVB, RAD51C, DHRS4L2, NACC1, TMEM183A, CLUH, AP1S1, RBBP8NL, PCNX2, ARMC6, DMAC2L, NOMO2, PSEN2, SURF6, RFX3, TOP2A, MAPKAPK2, TRIM69, DHFR2, SGTA, STT3B, CHCHD4, SLC41A2, NAXE, GLRX2, MARCKSL1, SLC38A1, LAPTM4B, RAB36, PRPF19, KMT5A, INTS1, DPAGT1, ALAD, TRAP1, MRPL41
Column: pnas.2403331121.sapp.pdf-92-MAP2K1

Genes (37): EIF1, NUP155, TRAM2, FLAD1, CLDN7, GATB, VRK2, P4HTM, HARS2, RRBP1, NABP2, ACOT13, SYTL1, USO1, SHROOM3, SLBP, ABHD17A, PRAF2, TMEM254, ORC1, SLC25A11, AP3M2, TSPAN31, NLN, CNPY3, LAP3, KLHL42, CDC14A, HSF1, KMT2D, CD9, FBXO17, THOC3, COMMD8, PABIR2, TSEN54, SSBP4
Column: pnas.2403331121.sapp.pdf-93-SYDE2

Genes (39): ZNHIT2, SHPRH, RNF216, MAST2, CALHM2, ASCC2, HNRNPLL, ERI2, ATP8B2, KIF5B, LSM12, SLC25A28, DNAJC21, ABCC1, IMPDH1, RDH11, CDPF1, MRRF, SELENOT, TIMM8B, UBTD2, PAFAH2, PAK4, FARSA, ZBED11, NFKBIA, SLC9B2, FAM3A, ZKSCAN1, VKORC1L1, RTKN, LAGE3, HPRT1, DNAJC2, TMBIM4, C21orf58, KIF23, RBIS, PARPBP
Column: pnas.2403331121.sapp.pdf-94-TMEM205

Genes (39): CEP20, RNF126, SCLT1, UBE2M, TMEM186, STOML2, COASY, WIZ, PARP1, SAYSD1, MRPS18A, CLASRP, KLHL2, WASF3, GATD1, RPL22L1, CDK5RAP3, RAB35, BPHL, TCF19, NUDT1, RAB5IF, NUCKS1, EPHA3, SLC12A9, RASSF5, PDXK, NR1D2, NFS1, DHX8, RALY, PRDX1, PPP1R35, MYO1C, GMPPA, USP20, AGTPBP1, TAMM41, THADA
Column: pnas.2403331121.sapp.pdf-95-TBCD

Genes (37): DAD1, HSD17B7, EXTL3, PITPNB, BCL9L, CDK4, DCAF1, G3BP2, UBALD1, PHKG2, SOAT1, ELK1, INTS10, RCAN2, IPO11, FAM174A, COX10, ZBTB47, CKMT1B, JUP, RABL2B, TMEM218, CSAG1, EPHA10, POLQ, GDE1, CRAT, NUP188, FAM120A, EMC8, PSME3IP1, KRI1, ZNF41, EIF2AK3, DCPS, NFKBIB, RER1
Column: pnas.2403331121.sapp.pdf-96-TRAF7

Genes (38): FMR1, PLCH1, FBXL4, NFX1, EIF5, POLR1C, IL6R, BYSL, CCNQ, RAN, TMX1, BARD1, SRA1, CBLL1, ADGRL3, GLT8D1, NANS, ASAP3, LTBP2, OSBPL8, ADCK5, FAM120AOS, TKT, RAVER1, RHBDD1, SF3B5, ENC1, CRLS1, RAB14, TFRC, TRPM7, PNN, SKP2, SNX19, YIPF2, POLE3, ATPAF2, TIMMDC1
Column: pnas.2403331121.sapp.pdf-97-HSPA14

Genes (38): MLLT1, NUDCD1, SLC35E1, CSNK1A1, PGAP2, SPATA20, MYO6, GPAT2, PSME3, EIF4G1, SMURF2, USP39, CARD10, ATMIN, ZDHHC23, MYO5C, EPB41L1, GNL2, EHBP1, TMEM167A, CYB5D2, SLC30A7, DIP2C, COA1, SEC63, SHKBP1, MCM5, RPS19BP1, RINL, POLRMT, SWI5, ALG12, ZFX, HNRNPU, C1orf174, DARS2, CCNYL1, TCTN1
Column: pnas.2403331121.sapp.pdf-98-LMBRD1

Genes (39): FBL, SDC1, MRPL23, LRTOMT, TMEM62, ABHD2, PRPS2, ARHGDIG, TMEM14B, ARPC5, WDR90, GEMIN8, TRMT13, ANKIB1, ELP1, MED14, SETD3, BCCIP, PGAP1, KIAA0586, WDR13, NAIF1, FADS3, TMCO4, UBE2E3, FKBP2, POLR3E, GNB1, CDCA3, CENPE, MRPL3, MLF2, RCHY1, VAC14, DNAAF2, ARHGAP11A, CHMP2A, CHTF18, SLC36A1
Column: pnas.2403331121.sapp.pdf-99-GALE

Genes (38): IPO13, MTCH2, HUS1, FBXL14, ATP5F1D, BCAS2, AUP1, KRT18, TSEN15, RBM3, ABLIM1, DOHH, SHQ1, TAB3, SLC50A1, BPNT2, COQ3, PSMA7, ACTN4, MRPL24, HILPDA, CENPB, LXN, GBF1, LPIN2, OSTC, DOLPP1, GAS2L1, SLC25A37, TRIM37, ASB8, SZT2, COG2, ACTL6A, PABPC1L, TSPAN11, RBMXL1, POLR2G
Column: pnas.2403331121.sapp.pdf-100-SNRNP40

Genes (37): THRAP3, MCRIP2, CACTIN, OGDH, ADGRG6, DIS3L2, ASH2L, BET1L, KDM6B, ITPRIPL2, HPN, ASPH, STAT1, TOR1A, MIMS1, MSI1, CDC20, GSTZ1, DAP3, MAGOH, CSE1L, SYNCRIP, UBXN8, BDP1, RPRD1A, PPP2R2D, PRSS21, COG4, TTC21B, SNU13, STMN3, MPHOSPH10, KPNB1, SLC25A20, DDX27, ZNF783, FEM1C
Column: pnas.2403331121.sapp.pdf-101-SLC25A23

Genes (39): AHR, ALDOA, PFDN6, NAA15, FAM171A1, SMAP2, SLC35C1, KLHL36, APBA2, TBC1D1, FAM222B, TMED7, FOXK2, QTRT1, CNTRL, SEC23B, SPDL1, PPIH, LANCL2, TRIM27, VWA8, TP53RK, LARS2, RBBP8, ERGIC2, JMJD4, CHPF, GRINA, RXYLT1, ZDHHC8, PON2, GSE1, ACP1, RNF135, DUS1L, PLPP5, ESRP2, MIEN1, SSRP1
Column: pnas.2403331121.sapp.pdf-102-AFG3L1P

Genes (39): SNRPG, DCTN6, SCMH1, RABL3, HSBP1L1, DPP7, SRCIN1, ARID4A, TIPRL, MEN1, SDC3, HSPA4L, LASP1, TYMS, HNF1A, HDGFL3, DFFA, SLC27A4, SELENOM, AP2A1, ELOVL4, DGUOK, SMYD5, TMT1B, GLRX5, INO80E, PEX10, MARVELD2, APLP1, ICMT, SNAP29, RAB5B, PPP2R5A, DUSP14, ZNF639, FRS2, MRPS18B, DDX28, MCM7
Column: pnas.2403331121.sapp.pdf-103-FAM162A

Genes (37): TIMCC, PIH1D1, SEC23A, STK35, SSH2, CCDC186, SNAPC4, RRP1B, DMAC1, APEH, MIIP, NHERF1, CCDC34, CDK6, A1CF, ELAVL1, HSPH1, ILF2, DHX34, HSD3B7, GAR1, NOL10, MDC1, EXOC4, PRPF8, SUPV3L1, AKIRIN1, KIF22, CCDC51, MIS12, GCFC2, NSUN5, TGS1, GCN1, ALG8, VPS13A, ARMC1
Column: pnas.2403331121.sapp.pdf-104-MRPS27

Genes (39): LDLR, RPS6KB1, ELP5, SIL1, RPL4, LAMTOR3, NIF3L1, DEPDC1, DPH7, RAB40C, EIF2S2, POFUT1, SERP1, SACK1H, DEPTOR, NPRL2, AAAS, MGA, SLC33A2, RBCK1, PLOD3, TRMT5, TSPAN13, PLEKHH1, MLH1, TRMT2A, TBL1X, NDUFB4, SGK2, PKN2, WASL, SLC39A6, CCDC124, BCL7C, GATA3, ZNF48, ADAM15, ANAPC11, PHPT1
Column: pnas.2403331121.sapp.pdf-105-C9orf78

Genes (39): TMED3, SNRNP25, PSMD14, BRD9, SPTLC1, DDOST, PLXNA2, MDN1, SMIM30, USB1, TBX3, RAB40B, SCAF11, ZHX1, VPS8, ELP6, TXN, CCT6A, CCDC25, LONP2, CINP, RNASEH2C, CNOT6L, NUTF2, PSMB4, RHOBTB1, PTDSS2, CLDN3, SNAPIN, PPP4R3A, XTBD1, PATZ1, TMEM214, SPATS2L, ZNF598, PARD3, AP2A2, DHRS4, CHCHD10
Column: pnas.2403331121.sapp.pdf-106-NCAPH2

Genes (39): MKKS, POGK, NRBP2, BSN, SNRPF, FANCD2, PON1, TCF3, PLEKHA6, EPM2AIP1, PPTC7, SRSF6, PCID2, PDZD8, BRD2, CPTP, EIF6, TSPAN4, CFAP20, BAG5, THAP12, ZFAND1, CPLX1, UBXN4, TIMM17A, PDZD11, GUCD1, NADK2, HNRNPH1, ATRAID, NNT, DOLK, STK26, FOXA1, DSTN, EXOSC7, IQGAP1, CPT2, ETV1
Column: pnas.2403331121.sapp.pdf-107-TSN

Genes (39): CUL2, AGTRAP, ICE2, ZC3H7B, FAM149B1, ACAT1, SH3GLB2, IRF3, TMEM50B, HAT1, FAM168A, ZNF142, SNRPA, SUPT16H, HEBP1, GSR, UPF1, SEZ6L2, ZBTB7A, GSTO2, CSNK1E, MZT1, CLTC, CTDSP1, CHST14, ZNHIT6, CRY1, E2F3, HSD17B10, DHX9, FAABTP, LARP4, KIF18B, PGRMC2, PEX13, TENT5A, AFG3L2, PIGX, THAP4
Column: pnas.2403331121.sapp.pdf-108-FAM120B

Genes (39): GNAI2, HEATR1, ARL8A, ANKRD40, CKS2, FIP1L1, ASAP1, DRG2, HACD3, FLNB, ING5, GPAA1, MLLT1, ZSCAN25, MET, ERF, PITPNA, SNX13, TBCB, SPRED2, CAMKK2, YWHAB, AZGP1, DDI2, POLR3B, ACTR2, PMPCA, EBP, SLC25A1, RTL10, MRPL11, TSR3, SLC39A10, DAP, UMPS, MAPK8, SRRM1, BUD23, POT1
Column: pnas.2403331121.sapp.pdf-109-EEF1B2

Genes (38): LIG1, ZC3H15, DVL1, NTPCR, RNF187, AFF3, BRAF, MTA2, REPIN1, TRABD, COPS7A, NUDT19, NOP9, PTPN1, POLDIP2, GSPT1, SLC38A10, GFM1, HDGF, CTAG2, SAMD1, CREBZF, PHC2, TSLIG3A, PRRT3, DTX4, TPX2, FAF1, TCF20, LRRC61, VCP, RSL1D1, HSPD1, EPS15L1, CBX1, INO80, SMARCD2, PDS5A
Column: pnas.2403331121.sapp.pdf-110-UQCRQ

Genes (39): MYDGF, MORC4, ADRM1, ARHGAP35, TNFRSF10D, ERRFI1, MRPS16, SSR1, DHX15, FAM91A1, DBNL, OPA1, TRIM41, MRPL55, PEX5, PDIA3, SEC16A, MTA1, CHP1, GNAS, SCPEP1, CLDN4, APTX, SEPHS2, COPZ1, CCNB2, UQCRH, CCAR2, POLE, PCBD1, TUBB4B, DEGS1, STEAP2, BRAT1, HIBADH, PSMD8, MBTPS1, PPT1, ARFIP2
Column: pnas.2403331121.sapp.pdf-111-SEC61B

Genes (39): SDE2, EGLN1, HNRNPA0, MBD3, CUL1, UBR1, MRPS34, COPS6, POLR3D, PRKAG1, TADA3, CYCS, PRPF31, USP40, EMG1, PEX26, PPP5C, LPCAT3, TACC1, GOT2, STAT6, RPL35, PGAM1, ODC1, SMG1, ETV3, SSR4, KDM4B, GLOD4, CD63, GET3, PHF10, LRRC14, SKIC8, EPHX1, B4GALT1, DCAF10, MRPL18, AACS
Column: pnas.2403331121.sapp.pdf-112-SQLE

Genes (39): RCC2, RPL36, BUB3, PHC3, ZNF618, BRK1, TM7SF2, PPA2, INTS3, EHF, PCCB, SMC1A, GPS1, TAF15, EIF4E2, TRA2B, ALB, PWP1, HSP90AA1, LARP4B, ARPC4, MACROH2A1, PARK7, NDRG1, NUDCD3, PIGT, PCBP1, PHB1, SLC30A1, PTPRF, SEC11C, TMX2, PTGES3, PFKM, SNRPE, FAR1, PSME2, ZDHHC7, PRDX2
Column: pnas.2403331121.sapp.pdf-113-TET3

Genes (37): UBE2S, HMGB1, UBC, PPP1R7, RUVBL2, TUFM, SELENBP1, CKAP4, MPRIP, POMGNT1, MEPCE, CD2AP, HSPA4, FLII, CYB561, MCMBP, RNPS1, RAB7A, LAMTOR4, OXCT1, MKNK2, LYPLA1, DDB1, RAB2A, ARPC2, SRRT, AZIN1, NIPSNAP1, ATXN10, HIF1AN, ATP5IF1, EIF4A3, TFG, IQSEC2, GNB2, OSBP, SCAMP3
Column: pnas.2403331121.sapp.pdf-114-PSMA5

Genes (39): RPL30, MDH2, CDH1, ATP5F1C, SEC61A1, CNOT1, RPS18, TCEA1, EIF4H, UBQLN1, NUDT4, CAND1, WNK1, HNRNPM, HNRNPA1, ARPC1A, SRP68, CDC42SE1, RPS9, PRRC2A, LARP1, RPLP0, TM7SF3, RPLP1, FTL, HDLBP, GANAB, SFXN1, RPL3, GHITM, SF3B2, ATP5MC2, MAOA, CCT2, HMGCR, RPL19, EWSR1, RPL10A, IMPDH2
Column: pnas.2403331121.sapp.pdf-115-ATP2C1

Genes (39): ACIN1, IER5, RPS7, RYK, PTTG1IP, RPS6KC1, PSMB5, OCRL, SF3B3, TRIP12, WIPI2, GOT1, ATP5MG, BCLAF1, RPRD2, HUWE1, PCM1, MAPK1, STX6, ZNF664, RPL7L1, RPL6, FOXK1, RPL37A, FOLH1, MT-CO1, RPS6, ACTB, VDAC2, RPL24, CD164, DUSP16, FECH, EDEM3, NARS1, CPSF6, TPT1, MTERF4, EIF2AK1
Column: pnas.2403331121.sapp.pdf-116-RAB13

Genes (38): CDK16, SPCS2, SNCG, HMGN1, TOP1, USP22, AMFR, KCTD10, VPS52, UBE2H, SKP1, MRPS7, GADD45GIP1, MIB1, CEP170B, THUMPD3, RPS8, DTX3L, UNC13B, HDGFL2, ARGLU1, RPRD1B, RABGGTB, RPS4Y1, PDE4DIP, SOX4, ZNF503, CCT8, COX6B1, TMEM14C, SLC25A5, DDX3X, SEMA6A, MTOR, NDFIP2, ERBIN, ABI2, ISG15
Column: pnas.2403331121.sapp.pdf-117-ARNT

Genes (39): CEP350, RBM17, ESD, RBM15B, SAFB, RAB17, TXNRD2, PAXBP1, ADGRG1, ZNF496, AGPAT3, JAGN1, KMT5B, FNBP1L, RREB1, NBPF1, RPL18, USP7, TAF6, NSD3, GORASP1, RPL38, SNRNP200, TRUB1, NUB1, ANAPC7, INTS8, SUPT6H, SNX17, NFKB1, ZDHHC5, PYGO2, VGLL4, R3HCC1, PCNP, PSAP, PDHA1, RPL34, VAMP8
Column: pnas.2403331121.sapp.pdf-118-CMAS

Genes (39): NASP, SPTLC2, BMS1, SETX, MRPL16, BAG6, PPFIA1, UBP1, ASNSD1, RBBP7, CTDNEP1, COQ4, KDM1A, FARP1, DHX36, ADAM10, C1orf198, ACBD6, EIF3K, RPL31, SMARCC1, TUBGCP3, AP2M1, SPEN, DLAT, EPS8, PRDX3, PSKH1, TMPO, ENSA, RBM26, PRPF40A, RPL14, GON4L, HMGB2, RPL15, MRPL28, TATDN3, NUP160
Column: pnas.2403331121.sapp.pdf-119-MORF4L2

Genes (39): SREBF2, SSR2, GUSB, CNIH1, STAU2, RPS13, SLC25A6, RPL7A, DCTN5, ATAD1, KPNA2, WDR82, DHX38, TCEAL4, PSMB2, GSTO1, WDR59, TSNAX, VARS2, TNFRSF1A, UFL1, SRPK2, SINHCAF, RNF114, RBPJ, ZMYM3, TMT1A, RRN3, KLHL9, KDELR1, TSPAN3, PSME1, MAPRE1, NSMAF, KLHDC2, SNX12, UBE2L3, GNAI3, NOA1
Column: pnas.2403331121.sapp.pdf-120-ABHD14B

Genes (38): DDRGK1, STRN3, TMSB10, OS9, RPL28, NT5C3A, VPS18, COQ9, ARCN1, NEGR1, PERP, UBL3, VDAC3, PALS1, GTF3C2, PPM1A, PIP5K1A, SPPL3, HEXB, BTAF1, HIVEP2, STAT3, AGL, PDPK1, GTF3C6, GLS, BBC3, ANXA11, GFM2, PFDN1, ZNF282, CCDC6, PRPSAP2, B2M, ATP5PB, COX6A1, MDK, SH2B1
Column: pnas.2403331121.sapp.pdf-121-TARS2

Genes (39): PIK3C2A, PLEKHJ1, MTREX, CDIP1, TAF9, RSF1, YWHAG, MFN2, NPM1, CAPZB, RPS11, SPRING1, NELFCD, FBH1, RBL2, PRDX6, TFE3, PTGR3, PPIL2, ATF3, RUSC1, ATP6V0D1, NENF, FAM50A, RPL13A, LDOC1, TMEM109, CACNA2D1, FTSJ3, RNF220, NDUFV1, PGM1, ARL6IP1, BLOC1S2, USP25, INSR, KIAA0232, PAN2, EIF3D
Column: pnas.2403331121.sapp.pdf-122-SYVN1

Genes (39): PLEKHH3, VPS39, PLK2, MTIF2, TMOD3, RNF44, SLC25A38, GTF3C1, TRMT112, CD59, SMG5, MANSC1, KDM4C, MYO1B, ATP6V0B, SCOC, GNG5, CSRNP2, DPP9, ANXA7, GSDMD, TADA1, RPL5, SECISBP2L, PRKRIP1, TAF7, RHOA, DYNLL2, LMF2, SERPINB6, CD99, CDK9, PPP6R2, CSNK1G2, CABIN1, DNAJB12, ERMP1, SAMM50, KDM6A
Column: pnas.2403331121.sapp.pdf-123-XPNPEP1

Genes (39): KATNIP, HSD17B4, CCDC14, F11R, PHF20, MESD, USP15, GAK, MSRB2, UBE2Q1, GCH1, GGNBP2, OCIAD1, CPSF7, HMGB3, DCTN1, SETD2, RBM33, CEBPD, CCNB1IP1, TMEM230, RBSN, COPS2, TRIQK, PIK3CB, CUTA, PPP2R5D, TACC2, GGA2, KAT7, COL27A1, SRGAP2, ATG4D, RPL7, CAPRIN1, PCF11, SLC37A3, RPS4X, ARHGEF12
Column: pnas.2403331121.sapp.pdf-124-DIP2B

Genes (38): MCCC1, EIF2AK2, EEF1A1, GNA11, XPC, SENP1, PTP4A1, ZNF544, PTPN6, DLGAP4, TTYH3, RGL2, ARHGAP31, PBRM1, IKBKB, GNL1, TRAPPC1, SPIDR, PTPN9, IREB2, RAMP1, HMGA1, RPS25, MAFB, CHMP3, SHROOM1, SMG9, PPP1CC, LGMN, ARPC3, SFXN5, ZMAT2, DGCR2, FAM168B, SMS, NSF, SLC39A7, MZF1
Column: pnas.2403331121.sapp.pdf-125-MAGT1

Genes (37): PASK, FAHD1, ZNF609, LEMD2, NFYC, STARD3NL, ATP5F1A, PDCD7, RBM25, XPO7, ZNF91, RPL10, TTPAL, DMTF1, PYROXD1, NMT1, CLIP1, ANK1, ABL1, PPP1R9A, MFHAS1, NEDD8, MAGEA4, RERE, ARFGEF1, ULK2, HIPK2, LRP6, PNMA1, NCOA4, CALM3, CCDC174, PACSIN1, TBC1D22A, INTS4, NFASC, PGLS
Column: pnas.2403331121.sapp.pdf-126-BAIAP2L1

Genes (38): SH3RF1, CDT1, SENP6, NBPF15, ACAP2, TAOK2, TMEM258, RXRA, FLG, GBA1, STX17, LTAP1, BCR, TSPAN8, ATF1, ORMDL3, AP3M1, ELF2, SUCLG1, POLR2B, TLK1, ARL1, ZNF385A, RNF181, IFT54, GRM8, HADHA, PSMC5, SMDT1, ZNF440, RBM38, SNAP23, TEAD1, TAF1D, RANBP10, MRPS9, RBBP5, NUCB2
Column: pnas.2403331121.sapp.pdf-127-MRPL15

Genes (38): E2F7, HINT2, DNAJC30, CCT4, NDUFA6, PABPC1, CACNB3, MRPS35, CDK5, ZDHHC2, FCF1, COX11, UBE2W, COX5B, NPNT, LRATD1, PLCXD1, CRNKL1, MRGBP, COX5A, RBBP9, NDUFS5, HDAC1, VAPA, NDUFS1, DLD, LRPPRC, NMD3, COPS7B, PIGG, RSPH3, YJU2B, HOOK3, MMUT, STK25, EEF1D, SELENOW, COQ5
Column: pnas.2403331121.sapp.pdf-128-RHNO1

Genes (38): WWP2, ABT1, PRXL2A, STRN4, ATP5F1B, NSRP1, EFNB2, GPN1, VPS29, TOP3B, PHTF2, RARG, EIF2B4, APH1A, TADA2A, PISD, BCL2L1, DNAJB2, RANBP6, TMEM87A, NR2C1, CRB3, FBXO42, HELZ2, UBAC1, RTF1, PDE4B, BTF3, MRPS14, COP1, TPD52L2, TAX1BP1, SAFB2, PRPF6, PWWP2A, GTF2H1, TRIAP1, CCDC57
Column: pnas.2403331121.sapp.pdf-129-FAM13B

Genes (39): DCP1A, KIF2C, MGAT5, GUCY1A2, TAF13, TROAP, AP1G2, DCK, SUPT4H1, NET1, SMARCAL1, NAP1L4, ADAR, SPATA18, TSPYL4, OGFR, BRD7, MMS19, NDUFA9, RACK1, TRUB2, SEC22C, SCAND1, MCU, RMDN3, MTMR12, SCFD1, OXSR1, RTF2, FLYWCH1, ATG12, RNF2, ZNF134, MAP3K10, ANGEL1, LARP7, SNAP47, RNF6, MOB3A
Column: pnas.2403331121.sapp.pdf-130-GABPB2

Genes (39): DDB2, DNAJC7, PRDX5, VPS50, ATAD2B, SMIM26, CETN2, PRR14L, TLE5, ZNF317, AKR1C3, ETV6, COA6, AASDHPPT, CHPF2, SORBS3, CDYL, FRMD8, COPRS, MMP24OS, PCBP2, INTS15, MIER1, PXN, ZBTB33, TSTD1, FUBP1, YTHDC1, RAB22A, PI4KB, BBX, KIF14, ZW10, ACOT2, NDUFB3, NCK1, C6orf136, CSGALNACT2, TUSC3
Column: pnas.2403331121.sapp.pdf-131-TMEM57

Genes (38): GPR108, KDM2B, MVK, NUP133, RAP2A, BET1, CCNG1, ARHGEF7, IFT46, ATP5PD, THAP3, PSMC4, CNOT6, OPA3, IP6K2, MPLKIP, ADI1, FN3KRP, CIC, MAML1, CFDP1, STK40, FAM50B, EEF2, E2F6, TEAD2, SLC35E3, VAMP7, BORCS7, ARHGEF16, TCEA3, CD47, SETD1B, IGSF8, DDX23, SCCPDH, RPS27, TSEN34
Column: pnas.2403331121.sapp.pdf-132-CALM2

Genes (38): NSD1, UBXN2A, PPP4C, NECTIN4, ANKRD27, COXFA4, DAXX, DHX32, ARID1B, MTFR1L, EDRF1, RNPEP, SLTM, MGME1, DSP, CASP9, KBTBD7, SNX2, ZBTB9, VAMP3, DPP4, HIKESHI, VAV1, USP38, SPOP, NDC80, AUH, FBXW2, PDSS2, PSMD4, LRCH4, GALNT3, HACE1, FANCL, MYH14, PIAS1, PHF14, TP53BP2
Column: pnas.2403331121.sapp.pdf-133-TMEM115

Genes (38): ABHD12, MYRF, CAMSAP2, AIDA, RMND5A, ARL2BP, SNAPC3, CAPN10, AGO2, SLC25A44, LAMC1, COL4A5, ACBD3, DMXL2, PICK1, VPS26A, ABHD13, DRAM2, TDG, CNOT4, ATRX, MBIP, SIRAL2, UNC50, SOCS6, ADH5, NCOA5, PRCC, ATP2B4, RPS27L, MICU2, COG6, MAU2, KIAA0319L, CLINT1, MTX2, C3orf38, COL7A1
Column: pnas.2403331121.sapp.pdf-134-SRCAP

Genes (39): DPP3, TOM1L2, REST, SEPSECS, MKLN1, PFDN5, PGS1, SP1, WDR37, SENP2, PDK2, DYNLRB1, ARHGAP5, SMAD7, SEC62, ZNF623, PSMD10, NGDN, CPNE1, METTL3, GTF3C5, MKNK1, ZNF75A, ELK4, DHX40, OSGIN2, RARS1, SLC35F5, ZFYVE9, TRIM56, MED8, CCNI, CASK, ZNF622, SH3YL1, TPRA1, SIK1, PICALM, ROCK2
Column: pnas.2403331121.sapp.pdf-135-MED29

Genes (38): SRSF11, PIAS2, COX4I1, MMD, MGAT1, SUMF2, CCDC97, GPR137, NDUFA10, FZD1, CGN, TJP2, DBR1, TM9SF2, UBXN6, LIPA, UBN1, DIDO1, PPP1R37, ALG13, CBFA2T2, SS18, KAT6A, TRIR, C6orf47, COX7B, GRB7, QRICH1, IPMK, ARAF, KLF4, ZBTB6, STARD3, VPS51, ASB1, SCAMP5, EXOC6, GTF2I
Column: pnas.2403331121.sapp.pdf-136-VPS35

Genes (39): GBA2, PAPOLG, RP2, TSPOAP1, RHOG, MAF1, IMPA1, PLS3, C20orf96, SMARCA5, ATP9A, RNF123, ZSWIM1, CIPC, NDUFS4, PPARD, PRKCSH, NELFA, ARMCX5, GRK2, RAB1B, ARMCX4, DGAT1, ZNF510, CSTF1, PTPRJ, FMC1-LUC7L2, MYL6B, UBA3, RPS15A, UQCRFS1, RPAP1, MIEF1, ANXA6, APPL2, DBT, DNAJA1, CLTA, PQBP1
Column: pnas.2403331121.sapp.pdf-137-RAB7L1

Genes (38): MARK2, SFT2D1, ABHD17B, FAM32A, ZER1, PNMA2, KLHL17, GPR63, YY1AP1, MED18, CDK5RAP2, IFT38, FAM193A, SUCO, COPS8, MFSD1, RBM12B, PPM1F, SNX3, TMPPE, PAFAH1B2, ZNF638, GRTP1, LEPROTL1, TBC1D17, CASKIN2, CASP8AP2, NXF1, METAP2, NDFIP1, MFAP1, COX7C, SLC39A1, CERS5, TMEM131L, LRRC40, ARHGEF11, USP24
Column: pnas.2403331121.sapp.pdf-138-FKBP15

Genes (37): MRPS5, LAMTOR1, ATP5MJ, CMPK1, SPIRE2, ASCC3, CSNK1D, MGAT4B, MYO9A, MYH9, MED1, MKS1, ATP6V1G1, MOAP1, ZNF92, SLC25A12, COPA, WBP1L, ADNP2, TCHP, CDK12, TM9SF3, ELL, LRRC42, AHNAK, PANK4, RFC1, B4GALT4, POU2F1, ANKLE2, KIF18A, MRPL9, DELE1, ERO1A, MLF1, FASTK, FAM107B
Column: pnas.2403331121.sapp.pdf-139-ZNF702P

Genes (38): PRRC2B, PGAP6, DMWD, C1orf216, CFAP91, POMT1, AP5Z1, ZNF100, BCAT2, TMEM9, TMEM179B, ZC3H3, TMEM263, KCTD3, TTF1, PRR14, CWC25, ELMO1, CPE, DENND1C, NGEF, PGAP3, ORAI1, MSANTD4, METTL9, NSA2, LONRF1, RBAK, LAMTOR5, FIZ1, SREK1, NHSL3, MORF4L1, RBMX2, ZNF148, TSLIG2, PHLPP1, SLC49A4
Column: pnas.2403331121.sapp.pdf-140-SIRT6

Genes (39): PKD2, HSPB1, WDFY3, PLPBP, JADE3, MCL1, RNF41, MAPK8IP2, ESPL1, ENY2, ANKRD10, CLCN7, AHI1, EPHA6, COX6C, TAB1, TRAPPC8, TMEM69, ESCO1, POLD3, SCAF1, ZNF687, UNKL, CHPT1, ZBTB39, STARD4, PTPN3, UBE2A, MAVS, SUGP1, CAMTA2, TMC4, BRD1, CRBN, IPO7, SIRT5, WDR33, MAGI3, DDAH1
Column: pnas.2403331121.sapp.pdf-141-ICA1

Genes (39): TMEM63B, NFRKB, NUCB1, CAP1, FBXL16, OSBPL2, LIN7C, ASF1A, RPS20, STK24, HPS5, NECTIN2, PDCD6IP, ZDHHC17, COPS4, SORT1, C6orf62, MIB2, GLUL, RNF103, HELZ, CRTC1, GSTM2, CDC5L, MTSS1, MAP2K5, IFT80, AZI2, EYA3, PRKAR1A, BEX4, FASTKD5, PARP9, SLC26A6, GSTM4, PKIG, TNK2, PDCD10, CCDC92
Column: pnas.2403331121.sapp.pdf-142-RNF43

Genes (36): TSTD2, C11orf58, SLU7, NDUFB11, PPIP5K1, WDR27, PIGP, MAP1LC3A, ZNF551, CAPN1, RALGAPA1, EFNA1, MPND, STX12, SS18L1, MROH1, CDKN2C, OTUB1, ATPAF1, SF3B4, KDM3B, ACSL4, RNF34, PPP4R3B, RAP1B, NCOA2, CDC40, PSMC6, GPATCH1, ORAI3, SMG6, SCARA3, MRPL22, POLR1F, INTS6, EIF5A2
Column: pnas.2403331121.sapp.pdf-143-UBFD1

Genes (35): SLC9A6, SCYL3, EXOSC10, GTF2F1, LDHD, STXBP2, ZCCHC4, METAP1, TRIOBP, MAPK8IP1, NAA40, HERC3, VMA22, ZNF267, PPP1R10, PBDC1, ARHGDIA, TFIP11, TMEM167B, ANK3, SNRNP27, PLXNB1, OSBPL10, USP3, ZNF12, STXBP1, ABCF3, TOM1, ADNP, BICRA, BCL2L11, NTAN1, BCL7A, CNPPD1, ACTR1A
Column: pnas.2403331121.sapp.pdf-144-CNNM4

Genes (39): ZNF140, RNF121, LRRC41, BAP1, HECTD2, UROD, DYNLT1, SNX10, RNF14, CTPS2, PLEKHM2, PMPCB, KLC2, UBA6, RPAP3, ZXDC, ALKBH4, RALB, PPP1R12B, AGO4, SLC61A1, PTPRU, PRRG2, TAB2, CSF1, TPM4, GGH, MAP4K5, MAP2K4, RAP1GDS1, CCS, DYNC2I1, SESN1, KRAS, GNPAT, VSIG10, GLA, NPC1, MON1B
Column: pnas.2403331121.sapp.pdf-145-KIAA0907

Genes (39): ARMC9, ZNF217, PAK1, CASP3, SUN1, SMARCA1, PAIP2, ZNF567, H1-0, ZNF106, HEATR5B, ERLEC1, PDE6D, BEX2, C5orf24, RPP14, NSL1, KMT2A, SAR1A, PLEKHB2, PPP2CA, UQCRC2, LNPEP, ILDR1, SSH1, CUX1, INO80B, ZNF606, STARD10, SF3A2, C22orf23, SAMD4B, RNF167, CLP1, PEX19, TRAPPC10, MAGEA12, ATXN2, ZNF394
Column: pnas.2403331121.sapp.pdf-146-RC3H1

Genes (38): ZNF680, ZNF391, SCN8A, PPP2R1A, COMMD7, ALMS1, ZNF707, ERP29, TMEM268, DNTTIP1, ACADM, UNC45A, MAP3K21, KDSR, NUFIP2, HECTD3, FAM219A, SLC27A1, TRAM1, PM20D2, TNIP1, RAC2, DEF8, UBE2R2, CGGBP1, SLC29A3, B3GNT2, ETFDH, MTRF1L, DNAJC13, CENPT, ZC3HAV1, RBM42, SPINT1, POLDIP3, NRBF2, ZNF302, COX7A2
Column: pnas.2403331121.sapp.pdf-147-SMCR8

Genes (39): ALG6, TOGARAM1, DNASE2, FER, PCBP4, LPIN3, SUDS3, RAB11FIP2, RIOK3, PAQR7, ERMAP, LSR, SLC25A13, PIP4P1, ZDHHC6, SCNM1, YME1L1, SLC39A13, CRTAP, TTI1, RBM4B, KIAA0753, TIRAP, GALNT2, DPP8, VPS33B, RNF185, CCDC91, KATNA1, NKTR, VPS13B, TMEM237, PAK2, VPS9D1, RPS6KB2, CROT, CAAP1, HSP90AB1, CLDN12
Column: pnas.2403331121.sapp.pdf-148-CIZ1

Genes (37): CDC25B, EXOG, CWC22, ARLN, UGP2, ZMAT5, TMEM242, MT-CO2, BCL10, TMUB1, LIN52, TAPBP, CD2BP2, PPP2R3A, KIF3A, YWHAZ, ACER2, DHX16, RNF40, PTK2, C11orf68, TRIM36, AP1M1, MFSD8, CCSAP, NDRG3, ATOSA, ELAPOR2, URGCP, PDHX, SMC3, PCMTD2, ZC3HC1, EIF3L, C17orf75, ZNF432, TRIM32
Column: pnas.2403331121.sapp.pdf-149-CHD1

Genes (37): SNRNP48, GSTK1, ZBTB40, PPIC, ERGIC3, LMTK2, NKAPD1, LANCL1, RAB5A, MYH10, SEC24C, ARHGEF18, ABCC5, MRPL10, RNF19B, HMGXB3, TUT4, IFT172, CTSF, TM9SF4, RBM5, MT-CO3, ZNHIT1, MED30, NDUFA5, CSRNP3, MRPL45, USP18, RCOR1, RHBDF1, ATM, EZH2, RAMAC, ENTPD6, BLOC1S4, RGP1, DNAJC6
Column: pnas.2403331121.sapp.pdf-150-NEMF

Paper: PMC11295044 (part 2 of 3)
